Source: Rummagene, which extracts columns of genes from supplementary tables. Genes are given as human symbols even where the study used another organism, and not in the table's order.

Genes (39): GOLGA3, GP1BA, KLF11, LIPN, JAG2, STXBP2, FLG, TRMT1, FGF3, NPPA, PCBP1, TYK2, MUC4, LMNB2, PLTP, CYP2S1, DNMT3L, ECHS1, CYP2W1, SBK3, CREB3L3, GALR1, MUC21, BSG, G6PC3, SLC6A18, APOBEC1, HMGCL, HOXB8, COX6B1, KISS1R, GRIN1, TUBGCP6, NDUFAF1, ETHE1, ENO3, INSL3, TCF3, PGAM5
Column: 13059_2026_4242_MOESM1_ESM.pdf-1-IFITM3

Genes (41): MLPH, NDUFV3, MUC5AC, KCNK6, CDH15, RHOA, SPI1, PTK6, PKN3, TERT, MUC2, GDF3, CBS, A4GALT, MDK, CYP2D6, BAX, SSTR5, HBG1, KLF14, MARVELD2, KCNK17, RGPD3, TMC6, KLK4, RNF212, IMPA1, KISS1, BLOC1S3, SLC22A1, SLC27A5, TRAPPC10, PKD1, FKBP8, HSD11B2, TAP1, PDE6B, PCMT1, ESRRA, CYP2U1, KCNK15
Column: 13059_2026_4242_MOESM1_ESM.pdf-1-A4GALT

Genes (42): AGL, KDM2B, PTPRC, CYP2C18, BRAF, GUSB, MUC7, TTLL1, LIX1, RHCE, TJP2, USP8, CYP2C19, PSPH, SLC29A4, KMT2C, PXDN, SMOC2, ESPN, DAZL, MUC16, PDPK1, VANGL1, CHL1, BTRC, KCNK1, PCDHA10, CD247, IKBKB, MYO9B, KCNK13, CYP2C9, KCNK10, UGT2A1, FCGR3A, LRIG2, HYDIN, ABR, SKIC3, CDH17, FAT1, ARHGEF10
Column: 13059_2026_4242_MOESM1_ESM.pdf-1-Unnamed_1

Genes (44): IFNL3, TMC6, KCNK6, TUBGCP6, SPI1, CREB3L3, SLC22A1, FKBP8, SAR1B, CYP2D6, CYP2E1, LMNB2, CBS, B3GAT3, THBS2, BAX, PTK6, PKD1, SSTR5, RPN1, SLC6A18, CNR2, CYP2R1, PLTP, GP6, STXBP2, CYP2F1, RHOA, MUSK, GP1BA, BLOC1S3, SLC17A5, SRR, GOLGA3, PDE6B, TERT, GDF3, INSL3, NPPA, CALR3, IMPA1, CYP2U1, IFITM3, COX6B1
Column: 13059_2026_4242_MOESM1_ESM.pdf-4-TERT

Genes (40): EIF2B5, PCCB, AGRN, SLC6A3, TPCN2, UVSSA, KCNK18, KCNE1, SUZ12, ALOXE3, MUC22, MYOT, NLRP12, PPIA, KCNK3, GPI, GAK, LBR, ZNF419, MYT1, MUC5B, DOK7, CYB5R3, MUC13, ABCG8, SMG1, PIGV, FLT4, FOXN1, SEC63, MDK, DEAF1, CFHR4, PDLIM3, PAPSS2, D2HGDH, RPL22, MUC19, RPIA, EXTL2
Column: 13059_2026_4242_MOESM1_ESM.pdf-4-HLA_DPB2

Genes (43): SLC29A4, TTLL1, ZNF469, CYP2B6, CLCN7, HMX1, SMOC2, C3, SNTG2, CASP10, KCNK2, SKIC3, CYP2C18, HCN2, USP8, SLC27A4, AXIN1, KNG1, RNF213, PDSS1, ESPN, MUC12, VANGL1, CYP2C8, ABO, CFH, COL18A1, TJP2, KIR3DL2, SIGLEC16, KCNK9, STK11, SERPINF2, ZNF141, NLRP2, LRIG2, ANO7, CYP2A7, GCSH, PSPH, TAP2, ANKRD11, BFSP2
Column: 13059_2026_4242_MOESM1_ESM.pdf-4-SLC27A4

Genes (42): LAMB1, PNKP, CYP2C9, PPIP5K1, PCDHA10, IKBKB, CDH17, KDM2B, CHL1, ABR, KCNK10, BRAF, LIX1, PTPRC, KCNK12, CYP2C19, ARHGEF10, DCLRE1C, CD247, DAZL, DPY19L2, PXDN, BTRC, KCNK1, KMT2C, KCNK5, FXN, KCNK13, CYP2J2, PTEN, FCGR3A, MUC16, RFX2, GUSB, MUC7, AGL, MYO9B, APOC1, FAT1, RHCE, LMF1, HYDIN
Column: 13059_2026_4242_MOESM1_ESM.pdf-4-ABR

Genes (5): SH2B1, MUC1, FCGR2B, DSPP, PHKG2
Column: 13059_2026_4242_MOESM1_ESM.pdf-5-HYAL1_OPRL1_GPIHBP1

Genes (5): TYK2, APOBEC1, DRD4, GALR1, KISS1R
Column: 13059_2026_4242_MOESM1_ESM.pdf-5-0_0_COL6A1_TRMT1_UNKL

Genes (5): RPN1, CYP2D6, FKBP8, CBS, TMC6
Column: 13059_2026_4242_MOESM1_ESM.pdf-5-IFITM3_MUSK_RHOA

Genes (5): SPRN, KISS1, KLF14, KLK4, KCNK15
Column: 13059_2026_4242_MOESM1_ESM.pdf-5-TBXA2RAPOBEC3H_CHRNA4_CFHR5

Genes (5): GCSH, AXIN1, CYP2C18, MUC12, CLCN7
Column: 13059_2026_4242_MOESM1_ESM.pdf-5-ZNF469_KCNK2_SNTG2

Genes (5): PXDN, RFX2, RHCE, PTEN, PTPRC
Column: 13059_2026_4242_MOESM1_ESM.pdf-5-PCDHA10PPIP5K1PNKP

Genes (10): HOXB8, APOBEC3H, NPPA, HCN3, CYP2D6, PKD1, CFHR5, SLC27A5, THBS2, CNR2
Column: 13059_2026_4242_MOESM1_ESM.pdf-6-H19

Genes (11): KCNK13, KCNK1, KCNK9, KCNK2, KDM2B, KCNK12, KIR3DL2, KCNK10, KCNK5, KMT2C, KNG1
Column: 13059_2026_4242_MOESM1_ESM.pdf-6-IKBKB

Genes (11): ANO7, ANKRD11, ALOXE3, BRAF, AGL, C3, APOC1, AXIN1, BTRC, ARHGEF10, ABR
Column: 13059_2026_4242_MOESM1_ESM.pdf-6-ABO

Genes (39): ESRRA, MUSK, MARVELD2, PKN3, NDUFAF1, TNNT1, TRMT1, CTDP1, GOLGA3, MUC2, MUC21, MOGS, DMPK, HSD11B2, LIPN, BLOC1S3, PRKCG, COL6A1, FKBP8, IMPA1, LMNB2, KISS1R, RHOA, FLG, BSG, MUC4, NDUFV3, CBS, TCF3, APOBEC1, MLPH, JAG2, CYP2W1, KCNK6, PGAM5, GALR1, EEF1A2, KCNV2, RPN1
Column: 13059_2026_4242_MOESM1_ESM.pdf-7-RGPD3

Genes (41): ENO3, HBG1, IFITM3, ZAN, G6PC3, SSTR5, PTK6, RNF212, CYP2E1, SPI1, IFNL3, HCN3, SLC27A5, SLC17A5, SPRN, NPPA, SLC6A18, THBS2, CYP2R1, CYP2D6, DRD4, GP6, TMC6, ETFB, NOD1, UNKL, SAR1B, SBK3, MLC1, COX6B1, PDE6B, GDF3, CNR2, MBOAT7, HOXB8, TUBGCP6, TPO, HMGCL, CYP2U1, PKD1, NPM1
Column: 13059_2026_4242_MOESM1_ESM.pdf-7-NOD1

Genes (39): A4GALT, KISS1, EIF2B5, PSPH, MUC5AC, AGRN, MYT1, TAP1, TPCN2, FGFRL1, STXBP2, SRR, NACA, CHRNA4, CFHR4, TRPM4, PCMT1, MST1R, MICB, UVSSA, MDK, INSL3, FLT4, ZNF419, SLC22A1, B3GAT3, TBXA2R, PRG4, DOK7, ECHS1, KLF14, CD4, MAFA, MUC13, SMG1, SOHLH1, GAK, BAX, TERT
Column: 13059_2026_4242_MOESM1_ESM.pdf-7-FLT4

Genes (45): LRIG2, KMT2C, PPIP5K1, RPL22, RHCE, PDSS1, KCNK5, KCNK1, KCNK10, KCNK2, RNF213, LAMB1, PIGV, PPIA, MUC22, NLRP2, NDUFB1, PCCB, PDLIM3, SEC63, PTPRC, MYOT, PDPK1, PNKP, MUC7, LIX1, RPIA, KNG1, KCNK12, SLC27A4, MYO9B, LBR, KIR3DL2, NLRP12, SIGLEC16, RFX2, PCDHA10, PXDN, PTEN, SERPINF2, MUC12, KCNK13, IKBKB, MUC16, PLTP
Column: 13059_2026_4242_MOESM1_ESM.pdf-7-LAMB1

Genes (35): CASP10, AGL, FXN, AXIN1, DAZL, ANO7, ANKRD11, HYDIN, ABO, HPD, HMX1, GUSB, EXTL2, ESPN, CYP2A7, ABR, CHL1, FCGR3A, ALOXE3, DPY19L2, BTRC, CYB5R3, GCSH, CFH, CDH17, CYP2B6, BRAF, C3, HCN2, FAT1, CYP2J2, CYP2C9, CD247, DCLRE1C, CYP2C19
Column: 13059_2026_4242_MOESM1_ESM.pdf-7-CASP10

Genes (41): THBS2, TMC6, NDUFAF1, MICB, NPM1, SSTR5, TRPM4, HBG1, SLC27A5, CNR2, GDF3, MUC21, DRD4, CYP2U1, RNF212, TUBGCP6, MLC1, SLC6A18, CYP2W1, ESRRA, APOBEC1, HMGCL, DMPK, ETFB, CYP2R1, PKD1, G6PC3, TNNT1, GP1BA, KCNK6, APOBEC3H, CYP2E1, IFNL3, GP6, FLG, ENO3, FKBP8, CFHR5, CHRNA4, BAX, IMPA1
Column: 13059_2026_4242_MOESM1_ESM.pdf-8-TRPM4

Genes (46): CYP2B6, CYP2A7, CREB3L3, C3, CD4, FXN, ABR, CYP2C19, DCLRE1C, BTRC, CLCN7, FAT1, CDH17, FOXN1, CASP10, AGRN, CYP2F1, CFH, AXIN1, ANO7, CYB5R3, CD247, EXTL2, FCGR3A, ABO, DAZL, ESPN, FLT4, ALOXE3, GIP, APOC1, CYP2J2, CFHR4, BRAF, AGL, BFSP2, GCSH, ARHGEF10, DPY19L2, CYP2C9, AFP, DEAF1, ANKRD11, CHL1, CYP2C18, COX6B1
Column: 13059_2026_4242_MOESM1_ESM.pdf-8-Unnamed_1

Genes (7): SOCS5, STOX1, SPATA31D4, SPATA45, SPAG17, AFG2A, SLC4A4
Column: 13059_2026_4242_MOESM1_ESM.pdf-9-SLC39A11

Genes (7): PACSIN1, PATJ, OR52N1, PDGFRL, OR4C11, PCDHA1, PCLO
Column: 13059_2026_4242_MOESM1_ESM.pdf-9-OR2J2

Genes (7): HEATR6, GRK1, HHAT, GRID1, GSTM1, GPR42, GPR141
Column: 13059_2026_4242_MOESM1_ESM.pdf-9-GNAI1

Genes (7): CACNA1C, BTBD9, BRINP3, CCDC40, CARD18, C4A, CBX2
Column: 13059_2026_4242_MOESM1_ESM.pdf-9-BORCS5

Genes (19): OR5P2, ZNF844, WASHC2C, UPF2, IQCJ, ZNF626, USP28, BMPR2, VWDE, WWOX, UGT1A10, TUSC3, TXNRD1, ZAN, ULK4, UGT2B17, WDPCP, WDR11, ZNF675
Column: 13059_2026_4242_MOESM1_ESM.pdf-10-TTLL2

Genes (20): RNASE1, SIRPB1, RYR1, SAMSN1, SLC18A1, ROBO1, RNF150, RHCE, ROBO2, SIGLEC14, SCFD2, SLC2A14, RPL24, SLC35F4, SIPA1L1, RUNX1, SEPTIN9, SESTD1, SLC22A2, SFMBT1
Column: 13059_2026_4242_MOESM1_ESM.pdf-10-RCN1

Genes (20): FAM47E, CTDSPL2, GALNTL6, CYP4F12, CPPED1, DAPL1, CYP2D7, GDAP1, DNAH6, FHIT, CTRB1, CTNNA1, CWF19L2, CTAGE6, CSMD1, DOCK8, FBXO22, GEN1, DENND4C, FOXO3
Column: 13059_2026_4242_MOESM1_ESM.pdf-10-CPNE4

Genes (20): APOBEC3A, AIP, ANO5, ALDH18A1, BCAS3, BCAS1, ATP1B1, ANKFN1, ADAM22, ADAMTSL5, ADK, ADGRG7, AHNAK, BICD1, ADAM2, ALG1L2, ATF6, ABCG8, ACOT1, ACTA2
Column: 13059_2026_4242_MOESM1_ESM.pdf-10-ABCA13

Genes (41): SCAPER, CR1, NECAB2, WDR11, TUSC3, NUDT9, IQCJ, CATSPER2, MEI4, MTX1, CYP2A6, OR2G6, ARF1, RAG1, UGT1A10, ZNF844, DMBT1, USP28, ZNF626, ZNF385B, FCGBP, WASHC2C, MICA, NNT, TTLL2, ZBTB20, BMPR2, SSU72L2, TXNRD1, ZAN, WDPCP, UPF2, UGT2B17, WWOX, OR2L2, VWDE, POTEA, ZNF675, ANKRD30B, OR5P2, ULK4
Column: 13059_2026_4242_MOESM1_ESM.pdf-11-PTK6

Genes (44): SIPA1L1, ROBO2, RPL24, TRIM64C, SPAG17, SPMAP2, SIRPB1, SESTD1, SLC22A2, TLR1, TTC28, SLC39A11, ROBO1, SLC18A1, RNF150, SFMBT1, SIGLEC14, RYR1, SEPTIN9, RUNX1, SOCS5, SLC35F4, SGCD, SLC2A14, TIAM2, SAMSN1, TPTE2, SLC4A4, SHANK2, STOX1, TRPM3, RCN1, RHCE, SPATA45, TARP, TAFA2, SPATA31D4, TTC8, RNASE1, THSD7B, TMEM132C, AFG2A, SCFD2, TPSAB1
Column: 13059_2026_4242_MOESM1_ESM.pdf-11-SUMF1

Genes (33): OR4C11, NRXN1, MACROD2, NEB, NR5A2, PDGFRL, NXPH1, NRG1, PCLO, RABGEF1, MLXIPL, NBPF3, PLGRKT, MGAM, MRGPRX1, NUTM2A, PTH2R, NELL2, PRH1, PRKG1, MGAT4C, MAP3K2, MYL3, MBD3L2, OR2J2, MAGI2, NCKAP5, NUTM2G, RBFOX3, NELL1, PRKG2, PRKCH, MSR1
Column: 13059_2026_4242_MOESM1_ESM.pdf-11-PDPK1_51

Genes (6): DENND4C, CWF19L2, CYP4F12, KIAA1586, CTDSPL2, GALNTL6
Column: 13059_2026_4242_MOESM1_ESM.pdf-11-Unnamed_0

Genes (38): GNAI1, CTRB1, CPPED1, GRK1, LRRTM4, LRRC40, GPR141, DPP10, FOXO3, HTR1F, HTR2A, GSTM1, HPSE2, LCE1D, GRID1, CPNE4, KANK1, DPP6, HHAT, GPR42, GDAP1, FBXO22, LILRA6, GEN1, KIF9, DAPL1, CSMD1, CTNNA1, CTAGE6, HEATR6, CYP2D7, FAM47E, DOCK8, FHIT, DNAH6, LRBA, KLRC1, IFT43
Column: 13059_2026_4242_MOESM1_ESM.pdf-11-HILPDA

Genes (38): CLHC1, CELA3B, ANO5, COMMD10, CLSTN1, AHNAK, ALG1L2, BCAS3, ATF6, BRINP3, CENPC, ANKS1B, CDRT15, CHTF18, CDH13, APOBEC3A, ANKRD7, AIP, CHD5, CNTNAP5, ADGRG7, CDK11A, ABCG8, CBX2, ACOT1, BTBD9, CFHR1, CHST5, ANKFN1, ALDH18A1, ADK, CCDC40, BCAS1, ATP1B1, BICD1, BORCS5, ADAMTSL5, ABCA13
Column: 13059_2026_4242_MOESM1_ESM.pdf-11-CCM2L

Genes (44): NOD1, CYP4F12, TUBGCP6, SLC22A12, RNF213, COL6A1, KLF11, DRD4, FKBP8, CYP2E1, MYT1, F7, TPO, MARVELD2, GP6, DOK7, HSD11B2, THBS2, MUC5AC, FLT4, IMPA1, KIR3DL2, CYP2U1, NDUFV3, HBM, PEX5, JAG2, FLG, B3GAT3, LMF1, MUC15, HCN2, TBXA2R, D2HGDH, P2RX2, SERPINF2, LIPN, SLC22A1, SBK3, MUC4, OPRL1, COX14, ABR, MUSK
Column: 13059_2026_4242_MOESM1_ESM.pdf-12-CTDP1

Genes (43): FLAD1, TYMS, FCGR3A, RNF212, GALT, SAR1B, ABCG8, NLRP2, ETFB, MC1R, TRPM4, MICB, GAK, KCNV2, PCBP1, A4GALT, HNF1A, MBOAT7, TRMT1, CYB5R3, LZTFL1, CBR3, MASP2, DEAF1, KISS1R, FAT1, RPIA, SH2B1, GP1BA, EEF1A2, ESRRA, PDE6B, MST1R, RFX2, SPRN, MOGS, RGPD3, PXDN, CFHR5, PTK6, MUC13, SEMG1, BSG
Column: 13059_2026_4242_MOESM1_ESM.pdf-12-TJP2

Genes (42): UVSSA, KCNK17, RPL22, NLRP12, TYK2, SMOC2, PCMT1, NACA, NDUFAF1, SKIC3, STK11, CYP2S1, ZNF469, MAN1B1, DAZL, MUC22, RHOA, NDUFB1, INSL3, MLC1, BTRC, APOBEC3H, FGF3, MYOT, STXBP2, SEC63, MYO9B, PKN3, CLCN7, NPPA, MUC16, TNNT1, HPD, FOXN1, KISS1, PLTP, SMG1, PKD1, ECHS1, UGT2A1, SIGLEC16, NPM1
Column: 13059_2026_4242_MOESM1_ESM.pdf-12-MUC19

Genes (39): BFSP2, SNTG2, TPCN2, APOC1, CYP2D6, ENO3, C3, CHRNA4, SOHLH1, HOXB8, USP8, COL18A1, FXN, TAP2, SRR, CFH, G6PC3, KNG1, ZNF419, VANGL1, CYP2A7, TTLL1, ZAN, SUZ12, CNR2, CD4, SSTR5, KCNK15, KDM2B, DMPK, ZNF141, HBG1, CYP2A13, GIP, TAP1, UNKL, ABO, CYP2C8, SLC29A4
Column: 13059_2026_4242_MOESM1_ESM.pdf-12-SLC27A4

Genes (42): KCNK3, KMT2C, KCNK6, PIGV, MUC5B, KCNK10, KCNK12, IKBKB, KCNK18, KLF14, KCNK4, PTPRC, LRIG2, PNKP, HMGCL, HYDIN, KCNK5, PDSS1, MUC7, LIX1, PAPSS2, NDUFA6, MUC21, PCCB, IFNL3, PDPK1, KCNE1, PDLIM3, KCNK1, LBR, KCNK13, PTEN, PPIA, HMX1, PPIP5K1, KCNK7, PCDHA10, PSPH, PRKCG, PRG4, MDK, KCNK9
Column: 13059_2026_4242_MOESM1_ESM.pdf-12-HLA_L

Genes (32): EIF2B5, CYP4F3, APOBEC1, EXTL2, ANKRD11, CREB3L3, DPY19L2, ALOXE3, ESPN, BAX, CALR3, DCLRE1C, ARHGEF10, CASP10, CYP2B6, CFHR4, CYP2J2, AXIN1, CYP2F1, COX6B1, CYP2C19, CDH17, BRAF, GUSB, FGFRL1, CYP2R1, CHL1, CYP2C18, CYP2C9, CD247, GCSH, HCN3
Column: 13059_2026_4242_MOESM1_ESM.pdf-12-AGRN

Genes (42): OR5P2, MBD3L2, ZNF385B, ULK4, RNF150, CHST5, SPATA31D4, MEI4, SGCD, SHANK2, GDAP1, SLC22A2, ZNF257, SIGLEC14, NRG1, PLGRKT, CHTF18, TTC8, LCE1D, GRK1, TARP, GOLGA8A, CTRB1, GSTM1, PRB1, DHRS4L2, CYP2D7, MSR1, DOCK8, TPSAB1, UGT2B17, MTX1, OR2L2, CR1, OR52N1, C4A, SSU72L2, MICA, ATP1B1, HEATR6, ANKRD36C, NEB
Column: 13059_2026_4242_MOESM1_ESM.pdf-13-KANK1

Genes (44): SUMF1, PGR, KLRC1, DAPL1, QTGAL, MAP3K2, OR4C11, SFMBT1, PRH1, OR1A1, IQCJ, CFHR1, CACNA1C, ROBO1, CAPN8, CCM2L, TRIM64C, PCLO, ABCA13, THSD7B, CYP2A6, ABCG8, ARF1, MAPK8IP3, STOX1, WDR11, CBX2, CLHC1, ZNF675, LRRTM4, APOBEC3A, CYP4F12, RNPEPL1, ACTA2, ADGRG7, MAGI2, NBPF3, RNASE1, PDPK1, NR5A2, SLC2A14, TPTE2, CLEC18A, BORCS5
Column: 13059_2026_4242_MOESM1_ESM.pdf-13-FBXO22

Genes (44): PCDHA1, WASHC2C, SPMAP2, TLR1, SPAG17, WWOX, SPATA45, SLC18A1, WDPCP, TTLL2, CELA3B, UGT2B28, SOCS5, TIAM2, ACOT1, ZNF844, ROBO2, HHAT, PRKG2, SLC4A4, LRRC40, ATF6, RPL24, ZAN, VWDE, ZNF626, SLC39A11, SIRPB1, AFG2A, TXNRD1, UPF2, NUTM2G, TRPM3, TMEM132C, UGT1A10, TUSC3, GALNTL6, TTC28, ZBTB20, CCDC40, TAFA2, USP28, PATJ, SLC35F4
Column: 13059_2026_4242_MOESM1_ESM.pdf-13-SIPA1L1

Genes (43): LRBA, PRKCH, NECAB2, SEPTIN9, RABGEF1, NELL2, PRKG1, OR2J2, RYR1, PSD3, KIAA1586, HTR2A, PLA2G4F, NRXN1, SCAPER, RHCE, MGAM, MACROD2, MGAT4C, NNT, PTK6, HPSE2, SCFD2, MLXIPL, PDGFRL, PACSIN1, SESTD1, KIF9, PTGER3, HILPDA, MB21D2, NCKAP5, HTR1F, GYPB, RCN1, PTH2R, POTEA, NXPH1, RUNX1, RBFOX3, NELL1, MYL3, IFT43
Column: 13059_2026_4242_MOESM1_ESM.pdf-13-GRID1

Genes (44): CDRT15, CTNNA1, GNAI1, CDK11A, GEN1, CPPED1, DPP10, CHD5, CPNE4, BTBD9, CTDSPL2, BMPR2, ANKS1B, ADAM22, CSMD1, AIP, ANKRD7, CARD18, ALDH18A1, CWF19L2, COMMD10, FHIT, GPR42, BCAS1, ANKFN1, ALG1L2, FAM47E, CCDC66, BCAS3, ADAMTSL5, GPR141, AHNAK, ANO5, DENND4C, CNTNAP5, BICD1, CATSPER2, CENPC, DPP6, DNAH6, BRINP3, ADK, FOXO3, CLSTN1
Column: 13059_2026_4242_MOESM1_ESM.pdf-13-ADAM2

Genes (44): KISS1R, TYMS, A4GALT, CBS, JAG2, PKN3, MUC22, SBK3, F7, KLK4, MARVELD2, MUSK, ZNF469, TBXA2R, TRAPPC10, RNF213, FSCN2, TNNT1, MUC12, SPRN, TUBGCP6, TRMT1, IFITM3, LAMB1, COX14, FLT4, NPPA, PXDN, NLRP12, CTDP1, COL6A1, MYT1, PDPK1, OPRL1, TCF3, PDE6B, PGAM5, SAR1B, AGRN, INPP5E, RNF212, TPO, KLF11, SLC22A1
Column: 13059_2026_4242_MOESM1_ESM.pdf-14-Unnamed_1

Genes (40): FGFRL1, KIR3DL2, ABR, USP8, TTLL1, MASP2, VANGL1, LIPN, MBOAT7, ZAN, CYP2E1, CYP2S1, INSL3, GAK, SKIC3, CDH17, APOBEC3H, ZNF141, DSPP, MLC1, UGT2A1, TYK2, ZNF419, ABCG8, TPCN2, KCNE1, HCN2, UVSSA, D2HGDH, MC1R, HSD11B2, ESRRA, BSG, TRPM4, GOLGA3, UNKL, HNF1A, ANO7, MAFA, CDH15
Column: 13059_2026_4242_MOESM1_ESM.pdf-14-Unnamed_3

Genes (45): SNTG2, PCCB, SLC27A5, PRG4, PSPH, RGPD3, PEX5, SH2B1, PPIA, SRR, SEMG1, PDLIM3, RHOA, SLC27A4, STK11, STXBP2, PPIP5K1, PTEN, SIGLEC16, SLC29A4, PTK6, SSTR5, PCDHA10, RFX2, SOHLH1, RPIA, SMOC2, SEC63, PRKCG, SLC17A5, SUZ12, RHCE, PLTP, SMG1, RPL22, PDSS1, PNKP, PCBP1, PTPRC, PIGV, PCMT1, TAP1, PKD1, SERPINF2, TAP2
Column: 13059_2026_4242_MOESM1_ESM.pdf-14-Unnamed_5

Genes (45): MOGS, NLRP2, LZTFL1, NDUFAF1, KCNK12, KCNK10, NDUFB1, KCNK13, MUC16, MUC5B, NDUFV3, LRIG2, KISS1, MICB, NACA, KCNK2, LMNB2, KCNK5, MUC13, KCNK17, MUC7, KCNV2, KLF14, KMT2C, KCNK9, LBR, KCNK4, MYO9B, KCNK1, MUC5AC, KNG1, KCNK6, NOD1, KCNK15, MYOT, MUC19, MDK, KCNK3, MST1R, KCNK7, NDUFA6, LMF1, LIX1, KDM2B, KCNK18
Column: 13059_2026_4242_MOESM1_ESM.pdf-14-Unnamed_7

Genes (29): EEF1A2, FOXN1, FAT1, FCGR3A, FXN, HPD, EIF2B5, GIP, FKBP8, GCSH, ENO3, HYDIN, ETFB, HCN3, HMGCL, GALT, EXTL2, DPY19L2, GUSB, ESPN, GP1BA, GPI, ECHS1, FLAD1, HBG1, FGF3, G6PC3, HMX1, HOXB8
Column: 13059_2026_4242_MOESM1_ESM.pdf-14-Unnamed_9

Genes (44): CALR3, DCLRE1C, CBR3, DAZL, ANKRD11, BAX, BRAF, BFSP2, COL18A1, CHRNA4, CYP4F3, CREB3L3, AXIN1, CYP2C18, CD247, CYP2A13, CYP2J2, AGL, CYB5R3, CYP2D6, CYP2C19, APOC1, CFHR4, CYP2C8, CNR2, DEAF1, C3, ARHGEF10, CYP2C9, APOBEC1, CD4, CFH, CYP2F1, CYP2R1, ALOXE3, CYP2B6, BTRC, COX6B1, CFHR5, CYP2A7, CLCN7, CASP10, CYP4F12, CHL1
Column: 13059_2026_4242_MOESM1_ESM.pdf-14-Unnamed_11

Genes (9): CYP2C9, CYP2C8, CYP2C19, CYP2D6, CYP2A13, CYP2B6, CYP2E1, CYP2A7, CYP2C18
Column: 13059_2026_4242_MOESM1_ESM.pdf-15-Unnamed_0; 13059_2026_4242_MOESM1_ESM.pdf-16-Unnamed_0

Genes (7): CYP2R1, CYP2W1, CYP2S1, CYP4F3, CYP4F12, CYP2U1, CYP2J2
Column: 13059_2026_4242_MOESM1_ESM.pdf-18-CYP2G1P

Genes (15): CYP2C8, CYP2R1, CYP2F1, CYP2C18, CYP2J2, CYP2W1, CYP2U1, CYP4F3, CYP2B6, CYP4F12, CYP2E1, CYP2C19, CYP2S1, CYP2D6, CYP2C9
Column: 13059_2026_4242_MOESM1_ESM.pdf-19-CYP2A7

Genes (10): MUC4, MUC7, MUC15, MUC22, MUC13, MUC21, MUC6, MUC19, MUC5B, MUC5AC
Column: 13059_2026_4242_MOESM1_ESM.pdf-22-HLA_E

Genes (14): CYP2C9, CYP4F12, CYP2W1, CYP2C8, CYP2E1, CYP2R1, CYP2U1, CYP2J2, CYP2D6, CYP2F1, CYP2C18, CYP2C19, CYP2B6, CYP2S1
Column: 13059_2026_4242_MOESM1_ESM.pdf-25-CYP2A7

Paper: PMC13551797
